Paper: PMC13736673
Source: Rummagene, which extracts columns of genes from supplementary tables. Genes are given as human symbols even where the study used another organism, and not in the table's order.

Column: 41592_2026_3262_MOESM5_ESM.xlsx-TukeyPosthoc_forANOVA_results-feature
Genes (1404): AAMP, AARS1, AARS2, AASDHPPT, ABCB10, ABCD4, ABHD14B, ABI1, ACAA2, ACACA, ACAD11, ACADM, ACADVL, ACAP1, ACAT1, ACAT2, ACO1, ACOT9, ACP1, ACSF2, ACSF3, ACSL1, ACSM3, ACSS1, ACTA2, ACTR2, ACTR3, ADAM12, ADAM17, ADAM9, ADAMTSL4, ADD1, ADD3, ADGRG1, ADH5, ADIRF, ADK, ADPRS, ADRM1, ADSL, ADSS2, AEBP1, AFG2B, AFP, AGL, AGO1, AGPAT5, AGPS, AGR2, AGT, AHCYL2, AHNAK, AHSG, AIF1, AK1, AKAP12, AKAP17A, AKR1A1, AKR1B1, AKR1E2, AKR7A2, AKT2, ALB, ALCAM, ALDH16A1, ALDH1A1, ALDH1B1, ALDH2, ALDH3A2, ALDH3B1, ALDH4A1, ALDH7A1, ALDH9A1, ALOX5AP, AMDHD2, AMFR, AMOT, AMOTL1, AMOTL2, AMPD2, ANAPC1, ANAPC2, ANGPT2, ANKFY1, ANO6, ANP32E, ANPEP, ANXA1, ANXA11, ANXA3, ANXA7, ANXA8, ANXA8L1, AP1G2, AP1S2, AP2A2, AP3S2, APEH, APOA1, APOA2, APOA4, APOB, APOBR, APOE, APOL2, APPL2, APRT, ARAP1, ARHGAP1, ARHGAP18, ARHGAP45, ARHGAP8, ARHGDIA, ARHGDIB, ARHGEF1, ARHGEF12, ARHGEF2, ARHGEF5, ARHGEF6, ARHGEF7, ARID3B, ARL15, ARL6IP6, ARMC8, ARMCX3, ARPC1B, ARPC2, ARPC3, ARPC4, ARPC5, ARRDC1, ASAH1, ASPH, ASS1, ATG7, ATIC, ATL3, ATP1A1, ATP1B1, ATP1B3, ATP2B1, ATP2B4, ATP5MF, ATP6V1A, ATP6V1B2, ATP6V1C1, ATXN10, B2M, BAG2, BAG3, BAIAP2, BAIAP2L1, BAK1, BASP1, BAX, BCAM, BGN, BIN1, BIN2, BKGD, BLMH, BLOC1S2, BLTP3A, BLVRA, BLVRB, BMP2K, BOLA2B, BRAT1, BRK1, BROX, BST1, BYSL, C11orf52, C1QA, C1QB, C1QC, C1orf198, C3, CACYBP, CAD, CADM1, CALD1, CALML5, CAMK2D, CAP1, CAPG, CAPN2, CAPN6, CAPZA2, CAPZB, CARD19, CASP1, CASP6, CAT, CAV1, CAVIN1, CBX1, CBX4, CCDC22, CCDC93, CCS, CD14, CD151, CD163, CD248, CD2AP, CD36, CD44, CD46, CD47, CD99, CDC37, CDC42, CDC42BPG, CDC42EP1, CDH1, CDH11, CDH5, CDK1, CDK2, CDK6, CDK7, CDKAL1, CDKN1C, CDS2, CDV3, CELF2, CEP170, CFB, CFL1, CFL2, CHAT, CHMP4A, CHST7, CIAPIN1, CKMT1B, CLDN7, CLIC1, CLIC3, CLIP1, CLIP2, CLMN, CLTA, CLUH, CMBL, CMPK1, CMPK2, CMTM7, CMTR1, CNBP, CNDP2, CNN1, CNN2, CNN3, CNNM2, CNNM3, CNOT3, CNP, CNPY2, CNPY3, COL14A1, COL15A1, COL18A1, COL1A1, COL1A2, COL21A1, COL3A1, COL4A1, COL4A2, COL5A1, COL5A2, COL6A1, COL6A2, COL6A3, COL6A6, COLEC12, COLGALT1, COMMD2, COMMD4, COPS7A, CORO1A, CORO1B, CORO7, COTL1, CP, CPPED1, CPQ, CPVL, CRABP2, CRK, CROT, CRTAP, CRYBB1, CRYBG1, CRYBG2, CRYZ, CRYZL1, CSE1L, CSF1R, CSF2RA, CSH1, CSK, CSPG4, CSRP2, CSTB, CTNNA1, CTNNB1, CTNNBL1, CTNND1, CTPS1, CTSB, CTSC, CTSZ, CUL5, CXorf38, CYB5R1, CYBA, CYBB, CYBRD1, CYFIP1, CYFIP2, CYP11A1, CYP19A1, CYP2U1, CYRIA, CYRIB, CZIB, DAG1, DBI, DBNL, DCAF1, DCD, DCN, DCPS, DCTN2, DCTN3, DDAH1, DDAH2, DDR1, DDX20, DECR1, DEF6, DENND4C, DENR, DERA, DES, DGKA, DHRS4, DHRS7, DIMT1, DLG1, DLG3, DLG5, DLK1, DMD, DNAJB4, DNAJC10, DNAJC13, DNAJC5, DNAJC7, DNM2, DNM3, DNMT1, DOCK11, DOCK2, DOCK9, DOK3, DPP3, DPP4, DPYSL2, DPYSL3, DR1, DSC1, DSC2, DSC3, DSG2, DSP, DSTN, DTX3L, DUSP23, DUSP3, DUSP9, DYNLT1, EBI3, ECH1, ECHDC1, ECHDC2, ECHDC3, ECI1, ECI2, EEF2, EFEMP1, EFEMP2, EFHD2, EGFR, EHBP1L1, EHD2, EHD4, EIF2B5, EIF2D, EIF5A, ELAC2, ELF1, ELMO1, ELMO2, ELMO3, EMILIN1, EMILIN2, ENAH, ENDOU, ENG, ENO1, ENPP1, EP400, EPB41, EPB41L2, EPB41L3, EPHB3, EPHB4, EPHX1, EPHX2, EPN3, EPS15, EPS15L1, EPS8, EPS8L2, ERGIC1, ERLIN1, ERVFRD-1, ERVH48-1, ESD, ESRP1, ESRP2, EVA1A, EVL, EVPL, EXOSC3, EXTL2, F11R, F13A1, F5, FABP3, FABP5, FAH, FAM114A2, FAM169A, FAM20A, FAM3B, FARP1, FASN, FBLN1, FBLN2, FBN1, FBN2, FDFT1, FDPS, FDX1, FECH, FERMT1, FERMT2, FERMT3, FES, FGA, FGB, FGG, FHL1, FHL2, FKBP10, FKBP11, FKBP15, FKBP1A, FKBP2, FKBP5, FKBP7, FKBP9, FLNA, FLNC, FLOT1, FLOT2, FLVCR2, FLYWCH2, FMNL1, FMNL2, FMOD, FN1, FN3KRP, FNBP1L, FNDC3A, FOLR1, FOXK1, FRMD8, FSCN1, FTH1, FTL, FYB1, G6PD, GALE, GALK1, GALNT1, GAN, GARS1, GART, GATA3, GATD1, GBE1, GBP1, GC, GCA, GCHFR, GCLM, GDF15, GDI1, GDI2, GDPD3, GEMIN5, GET3, GFUS, GGH, GHDC, GIMAP4, GIPC1, GIT2, GJA1, GJA5, GLDC, GLIPR2, GLMP, GLO1, GLOD4, GLRX3, GMDS, GMFG, GNA13, GNAI1, GNAI2, GNAI3, GNAS, GNB1, GNB2, GNB4, GNG10, GNG2, GNG5, GNPDA1, GOLIM4, GORASP2, GOSR1, GOT1, GPI, GPR137B, GPX1, GPX4, GPX8, GRB2, GRHPR, GSDME, GSN, GSR, GSS, GSTM3, GSTO1, GSTP1, GTF2I, GYS1, H1-1, H1-3, HACL2, HADH, HAPLN1, HARS1, HBA2, HBB, HBE1, HBG1, HBG2, HBZ, HCLS1, HDHD5, HEATR3, HERC4, HEXA, HFE, HIBADH, HIF1AN, HINT1, HIP1, HLA-A, HLA-B, HLA-C, HMCES, HMGA2, HMGB1, HMGB3, HMOX1, HNMT, HP, HPGDS, HPX, HSBP1, HSD11B2, HSD17B12, HSD17B2, HSD3B1, HSP90AB1, HSPA12B, HSPA1A, HSPA2, HSPB6, HSPB8, HSPG2, HSPH1, HVCN1, HYCC1, HYCC2, IDH1, IFI16, IGF1R, IGF2, IGF2BP1, IGF2BP2, IGFBP3, IL12RB2, IL18R1, IL6ST, ILK, IMPDH2, INF2, INPP5D, INTS11, IPO5, IPO9, IQGAP2, IRF2BP1, IRF2BPL, IRF6, ISM2, ISOC1, ISYNA1, ITGA1, ITGA6, ITGB1, ITGB2, ITGB4, ITGB5, ITGB6, ITIH1, ITSN1, IVD, JAM3, JPH4, JPT1, JUP, KANK1, KANK2, KANK4, KCTD12, KIAA1217, KIF1A, KISS1, KLHL42, KPNA2, LACTB, LAMA1, LAMA2, LAMA5, LAMB1, LAMB2, LAMC1, LAMC3, LANCL1, LAP3, LASP1, LBR, LCP1, LCP2, LDHA, LDHB, LGALS1, LGALS3, LGALS3BP, LGALS9, LGMN, LHPP, LIG1, LIMA1, LIMD1, LIN28B, LIN7C, LMAN1, LMCD1, LMNA, LMOD1, LPP, LRBA, LRP1, LRP2, LRPAP1, LRRC1, LRRC40, LRRC41, LRRFIP1, LRRIQ3, LSM3, LSM8, LSR, LSS, LTA4H, LTBP1, LTBP2, LTBP4, LTC4S, LUM, LYN, LYPLA2, LYPLAL1, LYZ, M6PR, MAGED1, MAGED2, MAK16, MAL2, MAN1A1, MAN1A2, MAN1C1, MAN2A2, MAOA, MAP1B, MAP2K2, MAP3K19, MAP4, MAP7D2, MAPK1, MAPK13, MAPK14, MAPK1IP1L, MAPK3, MARCKS, MARCKSL1, MAT2A, MAT2B, MAVS, MCFD2, MCM2, MCM3, MCM4, MCM5, MCM6, MCM7, MDC1, MDH1, ME2, MEMO1, METAP1, MFAP2, MFSD1, MGP, MICALL1, MIF, MINK1, MIOS, MLF2, MME, MMP14, MMP2, MNDA, MOB1A, MOB3A, MOGS, MORC4, MOV10, MPDZ, MPP1, MPP7, MPST, MRC1, MRC2, MROH1, MRPL47, MSH2, MSH6, MSI2, MSN, MT-CO2, MTAP, MTDH, MTHFD1, MTSS1, MUC15, MVB12B, MX1, MYADM, MYBBP1A, MYCBP, MYG1, MYH10, MYH9, MYL4, MYO18A, MYO1D, MYO1E, MYO1F, MYO9B, MYOF, MYORG, NAA10, NAGK, NAMPT, NANS, NAP1L1, NARS1, NASP, NAV2, NCF2, NCK2, NCOA2, NDRG3, NDUFA2, NDUFB11, NECAP2, NECTIN1, NECTIN2, NEDD8, NEK9, NF1, NFATC2, NFKB1, NHSL3, NIBAN2, NID1, NID2, NIPSNAP3A, NIT2, NLN, NLRP2, NLRX1, NME1, NME2, NMNAT1, NNT, NOP2, NOS3, NOTCH3, NPC2, NPEPPS, NPL, NPTN, NRAS, NRP1, NRP2, NSD3, NUB1, NUBP2, NUCB1, NUCKS1, NUDT16, NUDT4, NUMB, NUTF2, NXN, OAS3, OAT, OBSL1, OCLN, OGFR, OGN, OLA1, OLFML3, OLR1, OPTN, OSBPL3, OSBPL9, OSGEP, OSTF1, OTULIN, OXA1L, OXCT1, P3H1, P4HA1, P4HA2, PACS1, PAFAH1B3, PAGE4, PAICS, PAK2, PAK6, PALLD, PALM, PALS1, PAPOLA, PAPPA, PAPPA2, PAPSS1, PAPSS2, PARD3, PARD6B, PARK7, PARP1, PARP14, PARP9, PARVA, PAWR, PCBD1, PCDH10, PCK2, PCNA, PCOLCE, PCYT1A, PCYT2, PDCD4, PDGFRB, PDIA5, PDLIM1, PDLIM2, PDLIM7, PDXK, PDXP, PEA15, PEBP1, PEG10, PEG3, PEPD, PEX14, PFAS, PFKFB4, PFKM, PFKP, PFN1, PGAM1, PGD, PGK1, PGK2, PGLS, PGM3, PGRMC2, PHACTR2, PHGDH, PHKB, PHLDA2, PHPT1, PI4KA, PIK3CB, PIN1, PIN4, PIR, PITPNB, PKM, PKMYT1, PKN1, PKP2, PKP3, PLCG2, PLD3, PLEC, PLEKHA6, PLEKHA7, PLEKHF1, PLEKHO2, PLOD1, PLOD2, PLOD3, PLP2, PLPBP, PLS3, PLSCR3, PLTP, PLXDC2, PLXNA1, PLXNB1, PLXNB2, PML, PNKD, PNO1, PNP, POLD1, POLD3, POSTN, PPA1, PPAT, PPFIA3, PPFIBP1, PPIA, PPID, PPIE, PPIL3, PPL, PPP1CA, PPP1R13L, PPP1R18, PPP1R21, PPP1R7, PPP1R9B, PRCP, PRDX2, PRDX3, PREP, PRKAB1, PRKACA, PRKAR1A, PRKCA, PRKCD, PRSS8, PSG11, PSG2, PSG3, PSG4, PSG9, PSMD5, PSMD9, PSMG1, PSMG2, PTGES, PTGES3, PTGFRN, PTK7, PTMA, PTMS, PTPN11, PTPN6, PTPRA, PTPRC, PTPRJ, PTPRM, PUS7, PWP1, PXDN, PXN, PYCARD, PYGL, QDPR, QPRT, QTRT1, RAB10, RAB11FIP4, RAB23, RAB32, RAB4A, RAB5C, RAB8B, RABAC1, RABEP1, RABEP2, RAC1, RANBP1, RAP1GDS1, RAP2A, RAP2B, RAP2C, RAPH1, RASA1, RBM17, RBMS2, RBPJ, RBPMS, RCC1L, RCC2, RCL1, RCN3, RDH13, RECQL, REEP6, RFX6, RGS10, RHOA, RHOG, RIC8A, RIOX1, RIPOR1, RNF213, RNH1, RNPEP, ROCK1, ROCK2, RP2, RPA1, RPA2, RPAP3, RPIA, RPRD2, RPS6KA3, RPS6KA4, RRAS, RRM1, RRP1B, RSU1, RTCA, RTL8B, RTN1, S100A10, S100A13, S100A4, S100P, S1PR2, SACK1B, SACK1H, SAMHD1, SAP30BP, SARS1, SCARA3, SCARB1, SCIN, SCP2, SCRIB, SDC1, SDCBP, SDSL, SELENBP1, SELENOH, SEMA4C, SEPTIN11, SEPTIN2, SEPTIN7, SEPTIN9, SERPINA1, SERPINA3, SERPINB1, SERPINB6, SERPINB9, SERPINC1, SERPINE2, SERPINF1, SERPING1, SERPINH1, SFN, SFXN1, SGPL1, SH2D4A, SH3BGRL, SH3BGRL3, SH3GL1, SH3GLB2, SH3PXD2B, SHMT1, SHROOM2, SHTN1, SIGLEC1, SIRPA, SIRT5, SKP2, SLC12A9, SLC16A1, SLC19A1, SLC1A5, SLC22A11, SLC25A12, SLC25A20, SLC25A24, SLC26A2, SLC27A1, SLC27A2, SLC27A3, SLC29A1, SLC2A1, SLC2A3, SLC38A7, SLC44A1, SLC67A1, SLC6A4, SLC9A1, SLC9A9, SMAP2, SMC2, SMC4, SMS, SMTN, SNAP23, SNAP29, SNRPC, SNRPE, SNTB1, SNX1, SNX12, SNX17, SNX18, SNX2, SNX27, SNX3, SNX5, SNX6, SNX8, SOAT1, SOD2, SOD3, SORBS1, SORBS2, SORBS3, SOWAHD, SP100, SP6, SPAG7, SPARC, SPATS2L, SPECC1, SPINT1, SPON1, SPOUT1, SPTAN1, SPTBN1, SRM, SS18L1, ST14, STAB1, STARD10, STAT1, STAT2, STAT3, STBD1, STEAP3, STK10, STK26, STK4, STMN1, STOM, STS, STT3B, STX7, STXBP6, SUGT1, SUMO3, SVIL, SYNE2, SYNJ2BP, SYNPO, SYNPO2, SYT7, TACSTD2, TAF6, TAGLN, TAGLN2, TANGO2, TAOK3, TAP1, TAP2, TAPBP, TARS1, TARS2, TAX1BP3, TBC1D15, TBC1D5, TBCA, TBCB, TBL1X, TBXAS1, TCAF1, TCAF2, TCEA1, TCEAL3, TCP11L1, TDRP, TECR, TENM3, TENT5A, TES, TFPI2, TFRC, TGFBI, THY1, THYN1, TIA1, TIGAR, TINAGL1, TJP2, TJP3, TKFC, TLN1, TLN2, TMA7, TMCO1, TMED3, TMEM168, TMEM245, TMEM40, TMPO, TMPPE, TMSB4X, TMT1B, TMX1, TMX3, TNFAIP2, TNS1, TNS3, TNXB, TOMM20L, TOMM34, TOP2A, TPD52, TPD52L2, TPI1, TPM1, TPM3, TPM4, TPP2, TRABD, TRAPPC4, TRAPPC5, TRIM24, TRIM29, TRIM37, TRIP10, TRIP6, TSLIG3A, TSPAN13, TSTD1, TTC1, TTC38, TTC9, TTC9C, TTR, TUBA1C, TUBB2A, TUBB2B, TUBB4B, TUBB6, TUBG1, TUSC3, TXLNA, TXN, TXNDC17, TXNL1, TYMP, TYROBP, UAP1L1, UBA5, UBA6, UBA7, UBE2D2, UBE2E1, UBE2L3, UBE2N, UBE2V1, UBLCP1, UBQLN2, UGDH, UNC45A, UNC80, UPF2, UROD, USHBP1, USP40, USP5, UTP6, UTRN, VAC14, VAMP8, VASN, VASP, VAT1, VAV1, VCAM1, VCAN, VCL, VGLL1, VIM, VPS11, VPS13C, VPS18, VPS26C, VPS29, VPS35L, VPS36, VSIG4, VSIR, VTA1, VWA1, VWA5A, WARS1, WARS2, WAS, WASF2, WASHC2A, WASHC4, WDFY2, WDHD1, WDR1, WDR44, WDR70, WDR77, WDR81, WDR91, WIPF1, WIPF2, WLS, WNK2, XAGE2, XAGE3, YAP1, YBX1, YBX3, YIPF6, YKT6, YWHAB, YWHAE, YWHAH, YWHAQ, ZBTB10, ZC3HAV1, ZC3HAV1L, ZFPL1, ZFYVE16, ZFYVE19, ZNF185, ZNF22, ZNF518A, ZNF593, ZYX

Column: 41592_2026_3262_MOESM5_ESM.xlsx-Cellchat_CTB_STB_resuls-ligand
Genes (35): ANGPT2, CADM1, CD99, CDH1, COL1A1, COL1A2, COL3A1, COL4A1, COL4A2, COL6A1, COL6A2, COL6A3, DSC2, DSC3, ESAM, F11R, FN1, GJA1, GJA5, HSPG2, IGF2, LAMA1, LAMA2, LAMA5, LAMB1, LAMB2, LAMC1, LAMC3, MPZL1, NECTIN1, OCLN, POSTN, PTPRM, SEMA3B, THY1

Column: 41592_2026_3262_MOESM5_ESM.xlsx-Cellchat_CTB_STB_resuls-receptor
Genes (17): ADGRG1, ADGRG6, CADM1, CD99, CDH1, DAG1, DSG2, ESAM, F11R, GJA1, GJA5, IGF1R, MPZL1, NECTIN4, OCLN, PTPRM, SDC1

Column: 41592_2026_3262_MOESM6_ESM.xlsx-FDA_targets-Ensembl; 41592_2026_3262_MOESM6_ESM.xlsx-FDA_targets-Gene
Genes (208): ABCC1, ABCC2, ABL1, ACLY, ACP3, ADORA2A, ADRA1B, AKR1B1, ALB, ALK, ANXA1, ANXA2, ANXA4, AOC3, APOC3, AR, ATIC, ATP1A1, ATP2B3, BCL2, BCR, BMPR1A, BRAF, BTK, CACNA1D, CALCA, CASP3, CAT, CCKBR, CCND1, CD274, CD44, CD52, CD79B, CDK4, CDK6, CFTR, CKB, COL1A1, COL2A1, CSF1R, CSF2RA, CSF3R, CXCR4, CYP19A1, DDR2, DHFR, DMD, EEF2, EGF, EGFR, ELANE, EPCAM, EPHA2, EPOR, ERBB2, ERBB4, ESR1, ESR2, EZH2, F13A1, F13B, F2, F3, FASN, FCGR2B, FGA, FGB, FGF1, FGF2, FGFR1, FGFR2, FGFR3, FGFR4, FGG, FLT1, FLT3, FLT4, FN1, FOLH1, FTH1, FTL, GAST, GRIN2A, GSR, HDAC10, HDAC2, HDAC5, ICAM1, IDH1, IDH2, IFNAR1, IFNAR2, IFNG, IGF1R, IKBKB, IL17A, IL1B, IL1R1, IL2RA, IL2RB, IL2RG, IL4R, IL5, IL6, IL6R, ITGA2B, ITGA4, ITGAV, ITGB1, ITGB3, ITGB7, JAK1, JAK2, JAK3, JUN, KDR, KEAP1, KIT, KLK3, LCK, LDHA, LEPR, LTA, MAP2K1, MAP2K2, MAP3K1, MAPK1, MAPK3, MET, MME, MMP9, MPL, MTOR, NFKB1, NFKB2, NOS1, NOS2, NOS3, NTRK1, NTRK2, NTRK3, PARP1, PDGFRA, PDGFRB, PGF, PGR, PIK3CA, PIK3CG, PLAT, PLAUR, PLG, POLE, PPARG, PRKCA, PRKCB, PRKCD, PRKCE, PRKCI, PRKCQ, PROC, PTGS1, PTGS2, RAF1, RARA, RARB, RARG, RET, ROS1, RXRA, RXRB, RXRG, S1PR1, SDHA, SDHD, SELP, SERPINB2, SERPINE1, SHBG, SMO, SRC, SRD5A1, SRD5A2, SYK, TEK, TFRC, TGFBR2, THRA, THRB, TNF, TNFRSF1A, TNFRSF8, TNFSF11, TNFSF13B, TOP1, TOP2A, TSHR, TSPO, TTR, TUBA1A, TXNRD1, TYMP, TYMS, VEGFA, VEGFB, VWF, XIAP, XPO1

Column: 41592_2026_3262_MOESM6_ESM.xlsx-GenesUP_in_ST-SPP1
Genes (63): B2M, BGN, BMP4, CAV1, CD44, CD68, CD74, CDKN1A, COL17A1, COL1A2, COL3A1, COL6A1, DUSP1, EPHA2, EPHB2, FOS, GADD45B, GAS6, H4C3, HSP90B1, HSPA1A, HSPA1B, IER3, IFITM3, IGF2, IGFBP3, ITGB1, ITGB2, ITGB4, ITGB5, ITGB6, JUN, JUNB, KRT15, LGALS1, LMNA, MAF, MAPK14, MIF, MT1X, MT2A, MZT2A, NDRG1, OSMR, PSAP, RARA, RBPJ, RXRA, RXRB, SERPINA1, SFN, SLC2A1, SNAI2, SOX4, STAT1, STAT6, THBS1, TM4SF1, TPM2, VEGFA, VIM, WNT7B, YBX3

Column: 41592_2026_3262_MOESM6_ESM.xlsx-EMT_niche_markers_fromRNA-gene
Genes (257): ACTA2, AKT1, ANXA1, ANXA2, ANXA4, APP, AREG, ARF1, AZU1, B2M, BCL2L1, BGN, BMP1, BMP4, BST2, BTG1, C11orf96, C1QA, C1QB, C1QC, CALD1, CALM2, CAV1, CCL2, CCND1, CD14, CD163, CD24, CD37, CD4, CD44, CD47, CD52, CD53, CD59, CD63, CD68, CD74, CD80, CD81, CD83, CD9, CDH1, CDH11, CDKN1A, CFLAR, CIITA, CLCF1, CLDN4, CLEC12A, CLEC7A, COL11A1, COL12A1, COL14A1, COL16A1, COL17A1, COL18A1, COL1A1, COL1A2, COL3A1, COL4A2, COL5A1, COL5A2, COL6A1, COL6A2, COL6A3, COL8A1, COTL1, CRIP1, CSF1R, CSF2RA, CTNNB1, CX3CL1, CXCL12, CXCL14, CXCL16, CXCR4, DCN, DDR1, DPP4, DST, DUSP1, EFNA1, EGFR, EIF5A, EPCAM, EPHA2, EPHB2, EPHB4, ERBB2, EZR, FCER1G, FCGR3A, FGFR1, FGR, FN1, FOS, FYB1, FZD1, GADD45B, GAS6, GLUL, GPNMB, GPX1, GSN, GSTP1, H4C3, HAVCR2, HCK, HIF1A, HILPDA, HSP90AA1, HSP90AB1, HSP90B1, HSPA1A, HSPA1B, HSPB1, ICAM1, IER3, IFI27, IFITM1, IFITM3, IFNGR1, IFNGR2, IGF1, IGF2, IGF2R, IGFBP3, IGFBP5, IGFBP7, IL10RA, IL10RB, IL15RA, IL1R1, IL32, IL4R, INHBA, IRF3, ITGA3, ITGAM, ITGAV, ITGAX, ITGB1, ITGB2, ITGB4, ITGB5, ITGB6, JUN, JUNB, KLF2, KRT1, KRT15, KRT17, KRT18, KRT19, KRT7, KRT8, LAIR1, LAMP2, LGALS1, LGALS3, LGALS3BP, LGALS9, LIF, LMNA, LTBR, LUM, LYN, LYZ, MAF, MAPK14, MARCO, MET, MGP, MIF, MMP14, MMP2, MRC1, MRC2, MT1X, MT2A, MX1, MXRA8, MYL9, MZT2A, NDRG1, NFKBIA, NOTCH2, OLR1, OSMR, PSAP, PTGDS, PTGES3, PTK2, PTPRC, RAC1, RARA, RARRES2, RBPJ, RELT, RGS1, RPL21, RPL22, RPL34, RPL37, RXRA, RXRB, S100A10, S100A4, S100A6, S100A9, SAT1, SERPINA1, SERPINH1, SFN, SLC2A1, SNAI2, SOD1, SOD2, SOX4, SOX9, SPARCL1, SPP1, SQSTM1, SRC, SRGN, STAT1, STAT3, STAT6, TACSTD2, TAGLN, TGFBR1, TGFBR2, THBS1, THBS2, TIMP1, TLR2, TM4SF1, TNFRSF10B, TNFRSF12A, TNFRSF14, TNFRSF1A, TNFRSF21, TNFSF10, TPM1, TPM2, TUBB, TUBB4B, TYK2, TYROBP, VCAM1, VCAN, VEGFA, VIM, WNT7B, YBX3, ZFP36
